Gene lists read by software from the paper's tables and supplementary files (Rummagene). Names were converted to human gene symbols, whatever the organism studied; row order is not kept.

Genes (29): GBE1, FANCA, KLHL24, OFD1, KLHL40, PTPN11, COL12A1, DYNC2H1, TRMU, SLC4A11, ACAD9, HSD17B4, EFTUD2, UNC13D, NPHP3, DYNC1H1, FAT4, KCNQ2, SMARCA4, WNT5A, ETFDH, LIPT1, CHD7, MMUT, CASK, BRCA2, ACTC1, KMT2D, ENPP1
Column: v1.xml-Table_2-Gene_s

Paper: PMC6359927
